Source: Rummagene, which extracts columns of genes from supplementary tables. Genes are given as human symbols even where the study used another organism, and not in the table's order.

Genes (8): DCP1A, EDC3, EIF4ENIF1, PATL1, SF3B1, EDC4, SQSTM1, DCP1B
Column: joces-139-265054-TableS1.xlsx-Relevant_Phosphosites_MSMS-Site_level_gene_names; joces-139-265054-TableS1.xlsx-Relevant_Phosphosites_MSMS-Table_S1_gene_names

Paper: PMC13615683
